Paper: PMC8593188
Gene lists read by software from the paper's tables and supplementary files (Rummagene). Names were converted to human gene symbols, whatever the organism studied; row order is not kept.

Column: Data_Sheet_1.docx-1-GSE47908_n_68
Caption: 7500 system (Life Technologies). The primer sequences used for real-time PCR are summarized in **Supplementary Table 1**  Click here for additional data file
Genes (47): DNAJB2, MAN1B1, HSP90B1, N4BP1, KCTD13, MAP1A, SPSB3, STUB1, UBC, ANKIB1, RNF185, SMAD7, FBXL17, FBXL12, AMFR, UBE2R2, RNF187, PSMD11, WAC, TBL1X, CCAR2, CHFR, UBE2D3, FBXO31, UFD1, PLAA, PCBP2, CUL4B, FBXL15, RNF34, FBXW4, MTA1, UBXN4, TMUB2, USP14, TMUB1, PSMA3, HSP90AB1, PSME3, FBXO22, SDCBP, NPLOC4, UBXN1, ZFAND2B, ZNRF1, SIAH3, DDB1
